Paper: PMC12362064
Gene lists read by software from the paper's tables and supplementary files (Rummagene). Names were converted to human gene symbols, whatever the organism studied; row order is not kept.

Column: j_mr-2024-0095_suppl_001.docx-0-Protein
Genes (10): ATP6V0D2, BNIP3, C9orf72, CD36, KANSL1, MYO1C, NPC1, SRSF3, TGM2, TRIM22

Column: j_mr-2024-0095_suppl_001.docx-0-Effector_molecules
Genes (8): ATG14, EPG5, GORASP2, PLEKHM1, SNAP29, STX17, TECPR2, YKT6
